Paper: PMC10873638
Source: Rummagene, which extracts columns of genes from supplementary tables. Genes are given as human symbols even where the study used another organism, and not in the table's order.

Column: pnas.2314690121.sapp.pdf-1-Motif_Motif_ID
Genes (11): BMAL1, CLOCK, KHDRBS1, NR1D1, NR1D2, PCBP1, PCBP3, PRDM5, RBM38, RORC, SALL4

Column: pnas.2314690121.sapp.pdf-1-Motif_ID
Genes (13): BMAL1, CLOCK, KHDRBS1, MYC, NR1D1, PCBP1, PCBP3, RBM38, RFX2, RORA, RORC, SOX10, SP3
